Gene lists read by software from the paper's tables and supplementary files (Rummagene). Names were converted to human gene symbols, whatever the organism studied; row order is not kept.

Genes (5): EHMT2, NFKB1, TP53, ERBB2, ESR1
Column: pt3c00202.nxml-Table_1-indirect_drug_target_s_to_mediate_HDAC_inhibition

Paper: PMC10580381
